Paper: PMC12866354
Gene lists read by software from the paper's tables and supplementary files (Rummagene). Names were converted to human gene symbols, whatever the organism studied; row order is not kept.

Column: 12917_2025_Article_5243.nxml-Table_3-Gene; 12917_2025_Article_5243.nxml-Table_4-Parameters
Genes (11): INHA, AR, FSHR, INHBA, CRHR1, LHCGR, INSL3, ESR2, STAR, BHMT, ESR1
